Paper: PMC2730558
Source: Rummagene, which extracts columns of genes from supplementary tables. Genes are given as human symbols even where the study used another organism, and not in the table's order.

Column: THX-64-09-0798.nxml--Unnamed_0
Caption: different binding affinities, according to the manufacturer’s instructions (Simple Cellular Antigen-Bangs Laboratories, Kidlington, UK) (**table 2**)  Antibodies used for flow cytometryAntibody raised againstTLR2TLR4TLR7TLR8TLR9CD16MPOCD11bIsotype antibodies
Genes (6): TLR9 TLR7 TLR8 MPO TLR2 TLR4
